Source: Rummagene, which extracts columns of genes from supplementary tables. Genes are given as human symbols even where the study used another organism, and not in the table's order.

Genes (32): AARS1, ALDH2, ALDOC, ARHGEF6, B4GALT6, CELSR1, CIRBP, CLCN3, CRYAB, DDIT3, FADS1, FUT4, FZD1, GLRB, GNG11, GNPAT, HBP1, HOXB5, IFRD1, IL13RA1, LAMP2, LCP1, MCCC1, MCCC2, PDCD4, PER2, PLAT, RAB6B, SLC16A3, SLC19A1, SNN, TFRC
Column: pgen.0030214.st009.xls-AnakinGeneHazardRatiosP05-Table_S9_Hazard_Ratio_for_Genes_Associated_With_Survival
Caption: analysis indicated that survival was associated primarily because of the effects of 33 genes (**Table S9**)  Hazard Ratio for Genes Associated With Survival(17 KB XLS)  Click here for additional data file

Paper: PMC2098807
